Paper: PMC10076041
Gene lists read by software from the paper's tables and supplementary files (Rummagene). Names were converted to human gene symbols, whatever the organism studied; row order is not kept.

Column: mmc1.docx-2-Abbreviations
Caption: Supplementary material
Genes (10): CAT, CLEC3B, CR1, GRP, IFNA1, IL10, NDUFB6, NTS, ROS1, SOD1
